Gene lists read by software from the paper's tables and supplementary files (Rummagene). Names were converted to human gene symbols, whatever the organism studied; row order is not kept.

Genes (15): PTPRE FXYD6 TSHZ3 TTC38 LGR6 ZBED1 CD99 DHRSX ACAD8 GFOD1 GZMB ADORA3 RAB44 CES1 CMKLR1
Column: jciinsight-5-140380-s227.xlsx-Supp_Table_16-Unnamed_16
Caption: Supplemental Tables 1-22

Genes (13): PUDP ADD2 KDM5C SMC1A ZRSR2 ZFX PRKX RPS4X CDK16 DDX3X ARSD EIF1AX KDM6A
Column: jciinsight-5-140380-s227.xlsx-Supp_Table_16-Unnamed_21
Caption: Supplemental Tables 1-22

Genes (71): ARL4A ALAS2 PITHD1 RGCC GLRX5 C1orf198 PPP3R1 BSG RGMB EPB42 INPP4B SLC14A1 PLVAP DDX3X FAXDC2 SMIM24 ZNF23 SEPTIN6 UBB MOSPD1 ACSL6 PNPLA4 CA5B SNCA PUDP NSUN3 FUNDC1 STMP1 RGS10 PRDX2 EFHC2 EIF2S3 SFRP2 EIF1AX TBCEL ZFX ARSD SLC25A38 PRKX KDM5C ZRSR2 TRAK2 SLFN14 ANP32B KRT1 OSBP2 ADD2 ACP1 SPRYD7 RSRC1 SWT1 CDK16 USP12 PGM2L1 CISD2 TXLNG CA1 SMC1A PSMF1 CXCL5 YOD1 CTSE ORMDL3 TSPAN5 TCP11L2 MARCHF3 SESN3 RPS4X IGFBP3 KDM6A UBA1
Column: jciinsight-5-140380-s227.xlsx-Supp_Table_16-Unnamed_26
Caption: Supplemental Tables 1-22

Genes (9): KDM5D ZBED1 SLC39A11 MACROH2A1 TAF8 DHRSX UTY NOL12 TMEM39A
Column: jciinsight-5-140380-s227.xlsx-Supp_Table_16-Unnamed_32
Caption: Supplemental Tables 1-22

Genes (15): CD63 ZBED1 CTSD TCN2 BPI KCMF1 TXNRD1 KDM5D UTY CD24 DEFA4 DHRSX ABCA1 CSF2RA CEACAM8
Column: jciinsight-5-140380-s227.xlsx-Supp_Table_16-Unnamed_37
Caption: Supplemental Tables 1-22

Genes (26): CLEC7A FFAR2 LILRA6 OSCAR SIGLEC14 TIPE2 FCGR3B HVCN1 CD163 CD300C IGSF6 LILRA2 CFP CLEC4D CLEC9A CXCL1 SEMA4A CD14 CHI3L1 CLEC4E SIGLEC5 TLR8 TLR2 LYZ PILRA ADAM8
Column: jciinsight-5-140380-s227.xlsx-Supplementary_Data_18-Unnamed_3
Caption: Supplemental Tables 1-22

Genes (20): CSF3R FCGR2A SKAP2 MEFV SPI1 TREML2 FCGR3A CD68 TNFSF14 TREM1 LILRB1 FGR IL1RN LILRB3 UNC93B1 MNDA NLRP3 PRAM1 BMX NLRP12
Column: jciinsight-5-140380-s227.xlsx-Supplementary_Data_18-Unnamed_4
Caption: Supplemental Tables 1-22

Genes (9): FUT7 LTB4R MMP25 FPR2 PGLYRP1 CAMP CSF2RB CSF2RA S100A6
Column: jciinsight-5-140380-s227.xlsx-Supplementary_Data_18-Unnamed_5
Caption: Supplemental Tables 1-22

Genes (7): LTB GIMAP2 IL21R VAV1 SLA GIMAP4 DEF6
Column: jciinsight-5-140380-s227.xlsx-Supplementary_Data_18-Unnamed_8
Caption: Supplemental Tables 1-22

Genes (11): PSTPIP1 TLR1 BATF2 IER3 CEACAM1 IL18R1 GPR65 TAGAP HLX AIRE ITGAM
Column: jciinsight-5-140380-s227.xlsx-Supplementary_Data_18-Unnamed_9
Caption: Supplemental Tables 1-22

Genes (21): CHI3L1 TIPE2 IGSF6 SIGLEC5 CXCL1 CLEC4D FCGR3B CSF1R LILRA6 MARCO PILRA CD300C CLEC7A CLEC4E LILRA2 TLR8 CD14 LYZ CD163 MPEG1 S100A8
Column: jciinsight-5-140380-s227.xlsx-Supplementary_Data_18-Unnamed_14
Caption: Supplemental Tables 1-22

Genes (15): TNFSF14 PRAM1 MNDA NLRP3 CLEC4G LILRA1 LILRB3 SLAMF8 CSF3R NLRP12 CD33 SKAP2 MEFV CD68 CYBA
Column: jciinsight-5-140380-s227.xlsx-Supplementary_Data_18-Unnamed_15
Caption: Supplemental Tables 1-22

Genes (6): S100A6 FPR2 CYBB PGLYRP1 MMP25 LTB4R
Column: jciinsight-5-140380-s227.xlsx-Supplementary_Data_18-Unnamed_16
Caption: Supplemental Tables 1-22

Genes (6): GIMAP2 GIMAP1 GIMAP4 SLA DEF6 GIMAP8
Column: jciinsight-5-140380-s227.xlsx-Supplementary_Data_18-Unnamed_18
Caption: Supplemental Tables 1-22

Genes (6): HLX GPR65 IL18R1 CEACAM1 IER3 ITGAM
Column: jciinsight-5-140380-s227.xlsx-Supplementary_Data_18-Unnamed_19
Caption: Supplemental Tables 1-22

Paper: PMC7455079 (part 7 of 7)
